Paper: PMC12595641 (part 2 of 3)
Gene lists read by software from the paper's tables and supplementary files (Rummagene). Names were converted to human gene symbols, whatever the organism studied; row order is not kept.

Column: 12967_2025_7291_MOESM1_ESM.xlsx-Supplementary_Data_1-Unnamed_15
Genes (2138): AANAT, ABAT, ABCA3, ABCA5, ABCB10, ABCB6, ABHD12, ABHD15, ABHD17A, ABR, ABRACL, ABT1, ACAP3, ACBD5, ACBD6, ACCS, ACE, ACHE, ACOT6, ACOX1, ACP6, ACSM6, ACTB, ACTG1, ACTR1B, ADAM17, ADAM22, ADAP1, ADAP2, ADAR, ADAT2, ADCK5, ADGRB1, ADGRL1, ADM, ADNP, ADORA2B, ADPGK, ADPRS, ADRB1, ADSL, ADSS2, AFG3L2, AFMID, AGAP1, AGGF1, AGPAT2, AGPAT5, AGRN, AHNAK, AHR, AHRR, AIFM3, AJM1, AJUBA, AK2, AK4, AK7, AKAP1, AKAP10, AKAP12, AKAP8, AKR1B1, AKR1E2, AKTIP, ALDH18A1, ALDH1A3, ALDOA, ALDOC, ALG14, ALG9, ALKBH5, ALMS1, ALOX12B, ALOX5AP, ALYREF, AMER3, AMOTL2, AMZ2, ANAPC16, ANG, ANGEL1, ANGPTL4, ANKRD10, ANKRD12, ANKRD28, ANKRD36B, ANKRD37, ANKRD46, ANKRD9, ANKZF1, ANP32A, ANTKMT, ANXA4, AP1M1, AP3M2, AP4E1, APEH, APOLD1, APPL1, APRT, AQP3, ARC, ARF6, ARFGAP3, ARFRP1, ARHGAP12, ARHGAP29, ARHGAP44, ARHGAP45, ARHGEF12, ARHGEF16, ARHGEF17, ARHGEF37, ARHGEF4, ARHGEF7, ARID1B, ARID2, ARID3A, ARID5A, ARK2C, ARL16, ARL4A, ARL6IP4, ARLN, ARMH3, ARPC1B, ARRDC1, ARSG, ASAP2, ASCC3, ASH1L, ASPSCR1, ASXL1, ATAD2, ATAD3A, ATF1, ATF3, ATG10, ATG4D, ATP11A, ATP13A2, ATP5PO, ATP6V0B, ATP8B3, ATRAID, ATRN, ATXN1, ATXN2, ATXN2L, ATXN7L3, AVL9, AXL, AZIN1, B3GNT2, B3GNT4, B4GALT7, B9D1, BACH1, BACH2, BAG3, BAIAP2, BAIAP2L1, BANP, BATF3, BBX, BCAP29, BCKDK, BCL2L11, BCL3, BCOR, BDH1, BEGAIN, BEST4, BET1L, BHLHE41, BICD1, BIRC3, BIRC6, BLOC1S4, BLOC1S6, BLTP2, BMI1, BNIP3, BNIP3L, BOC, BOD1, BPTF, BRK1, BRPF1, BRSK2, BRWD1, BTAF1, BTF3, BUD23, C11orf24, C11orf68, C17orf58, C17orf67, C1GALT1, C1GALT1C1, C1QTNF3, C1QTNF8, C1orf116, C1orf198, C1orf21, C22orf39, C2CD2, C2CD3, C2CD4B, C2CD5, C8orf58, C8orf82, C9orf40, C9orf50, CA12, CA2, CABIN1, CACHD1, CACNA1A, CACNA1C, CACNA1H, CACNA2D4, CALCB, CALCOCO1, CALM1, CAMK2N1, CAMK4, CAND1, CAPN12, CAPN7, CAPRIN1, CARS2, CASC3, CASKIN1, CASP9, CAST, CASZ1, CATSPERD, CAV1, CAV2, CAVIN3, CBLN1, CBX4, CBX5, CBX8, CBY3, CCDC102A, CCDC107, CCDC110, CCDC138, CCDC150, CCDC40, CCDC71L, CCDC86, CCDC97, CCN2, CCNB2, CCNE2, CCNG2, CCNP, CCR10, CCSAP, CCSER1, CD320, CDC16, CDC42BPA, CDC42BPB, CDC42BPG, CDC73, CDCA7L, CDH1, CDK10, CDK13, CDK19, CDK2AP2, CDK4, CDK5R1, CDK8, CDKN1A, CDKN1C, CDKN2C, CDNF, CDS1, CDT1, CEBPZOS, CELSR2, CELSR3, CEMIP2, CENPX, CEP135, CEP164, CEP350, CERK, CFAP126, CFAP251, CFAP410, CFAP68, CFD, CFDP1, CGGBP1, CHAMP1, CHCHD6, CHD7, CHD9, CHDH, CHLSN, CHMP2A, CHPF, CHPT1, CHRAC1, CHRM4, CHRNA9, CHST15, CHST3, CHSY1, CHSY3, CIB2, CIC, CILP2, CIPC, CISD2, CITED2, CKAP2L, CLCC1, CLDN14, CLDN23, CLDN3, CLDN9, CLGN, CLK2, CLK3, CLN5, CLN6, CLN8, CLPB, CLPP, CLPX, CLTC, CMPK2, CMTM3, CMTM7, CNIH1, CNIH4, CNNM2, CNOT10, CNOT2, CNOT4, CNOT8, CNPPD1, COA6, COA7, COBLL1, COG1, COG6, COIL, COL16A1, COL6A1, COMMD5, COMTD1, COPA, COPS9, COQ7, COQ9, CORO2A, COX15, COX20, COX5A, COX8C, CPEB2, CPEB3, CPOX, CPPED1, CPT1A, CR2, CRABP2, CRACR2A, CREBL2, CREBZF, CREG2, CRELD2, CRIP2, CRKL, CRLF3, CRLS1, CROCC, CSMD3, CSRNP1, CSRNP2, CSRP2, CTBP2, CTCF, CTDP1, CTDSP1, CTDSPL2, CTIF, CUL1, CUL9, CUX1, CXADR, CXCR4, CXXC5, CYB561, CYB5D2, CYB5R4, CYBA, CYC1, CYCS, CYP4V2, D2HGDH, DAB2IP, DAG1, DARS1, DBNDD1, DCAF1, DCAF13, DCBLD1, DDHD1, DDHD2, DDI2, DDIT4, DDIT4L, DDX41, DDX42, DDX47, DDX50, DDX59, DENND1A, DENND1B, DENND4B, DENR, DEPDC1B, DEPTOR, DET1, DGAT1, DHFR, DHODH, DHRS13, DHX15, DHX32, DHX37, DHX40, DIP2C, DIPK1A, DIPK2A, DIRAS1, DIXDC1, DLGAP1, DLX2, DLX4, DMTF1, DNAAF3, DNAJA4, DNAJB12, DNAJB2, DNAJC11, DNAJC17, DNAJC25, DNLZ, DOK1, DONSON, DOT1L, DPCD, DPEP2, DPP7, DPP8, DPYSL3, DRAM1, DRAP1, DRC8, DRC9, DSC2, DSG2, DST, DSTN, DSTYK, DTD1, DTWD2, DUS3L, DUSP1, DUSP10, DUSP14, DUSP3, DUSP5, DUSP8, DYM, DYNC1H1, DYNC1LI1, DYNC2I1, DYNLL1, DYRK1A, E2F3, E2F5, E2F6, E2F7, EDEM1, EDF1, EDN2, EED, EEF1A1, EEF1D, EEF2K, EEFSEC, EFCAB5, EFNA3, EGLN1, EGLN3, EGR4, EI24, EIF2AK3, EIF3D, EIF4A3, EIF4ENIF1, EIF4H, EIF5A, EIF6, ELAVL1, ELAVL3, ELF2, ELF3, ELK3, ELMO3, ELOA, ELOVL1, ELOVL3, ELOVL5, ELOVL6, EMC8, EMD, EME2, EMSY, ENDOD1, ENO2, ENOPH1, ENOSF1, EOGT, EPB41L1, EPCAM, EPOP, EPS8L2, ERBB3, ERC1, ERCC4, ERF, ERMP1, ERN1, ERO1A, ERRFI1, ESCO1, ESPL1, ESPN, ESRP1, ESRP2, ESYT2, ETV3, EVA1C, EXD2, EXD3, EXOC2, EXOC3, EXOC3L4, EXOSC5, EXOSC7, FAAP100, FAAP20, FABP5, FADS3, FADS6, FAF1, FAM110A, FAM110C, FAM133B, FAM162A, FAM168A, FAM168B, FAM174C, FAM216A, FAM222A, FAM227B, FAM234B, FAM241B, FAM47E, FANCC, FASN, FASTK, FASTKD4, FBL, FBXL14, FBXL16, FBXL17, FBXL20, FBXL6, FBXO15, FBXO31, FBXO36, FBXO41, FBXO42, FBXW4, FBXW5, FCHO2, FCHSD2, FCRLB, FEM1B, FEM1C, FEZ2, FGFBP3, FGFR1, FGG, FHAD1, FHIT, FIBCD1, FKBP2, FKBP9, FLCN, FLOT2, FMC1-LUC7L2, FN1, FNBP1L, FNDC3B, FNTB, FOSL1, FOSL2, FOXD2, FOXH1, FOXJ3, FOXK2, FOXN2, FOXO3, FOXRED2, FPGS, FRYL, FSCN1, FSCN2, FSTL3, FTH1, FUT8, FZD3, FZD6, FZD7, G3BP2, GAB1, GABARAPL2, GABRE, GADD45B, GADD45GIP1, GALM, GALNS, GALNT18, GAN, GAPDH, GAPVD1, GAS6, GATD3, GBE1, GBX2, GCNT1, GDF15, GEMIN8, GET4, GFER, GFPT1, GGA2, GGACT, GID4, GJA3, GLG1, GLIS2, GLTPD2, GMCL1, GNAI3, GNL3, GNPNAT1, GOLGA1, GOLGA3, GOLGA5, GOLGA7B, GOLGA8G, GOLM1, GORASP2, GPAT4, GPD2, GPHN, GPI, GPR132, GPR160, GPR37L1, GPR39, GPRC5A, GPRC5C, GPS2, GPT2, GPX4, GREB1L, GRID1, GRIN2C, GRPEL1, GRSF1, GRTP1, GSDMD, GSE1, GSPT1, GSTP1, GTF2A1, GTF2I, GTF2IRD2, GTF2IRD2B, GTF3A, GUCY2D, GUK1, GXYLT1, GZF1, H1-0, H2BC6, H3-3A, H3-3B, H4C2, HAAO, HACD1, HACE1, HACL2, HAGH, HAGHL, HAPSTR1, HASPIN, HCFC1R1, HDAC4, HDDC3, HDIP1, HEBP2, HECTD1, HECTD3, HELZ, HEMK1, HERC3, HERC4, HES4, HEXA, HEYL, HHEX, HIF1AN, HILPDA, HINT3, HIPK3, HIVEP2, HK1, HK2, HLCS, HM13, HMCES, HMGA1, HMGA2, HMGCL, HMGN2, HMGXB3, HNF4G, HNRNPD, HNRNPF, HNRNPK, HNRNPL, HNRNPR, HNRNPU, HOMER1, HOOK2, HOXA4, HOXA7, HOXB9, HOXD8, HPCAL1, HPD, HPRT1, HS3ST5, HS3ST6, HSD11B2, HSP90AB1, HSPA13, HSPA9, HSPE1-MOB4, HSPG2, HUS1, IBA57, ICAM5, ICE1, ICOSLG, ID1, IDH3A, IFITM3, IFT140, IFT38, IFT70A, IGF1R, IGF2BP2, IGFBP2, IKBIP, IKZF2, IL10RA, IL1RAPL1, IL20RA, IL32, IMMT, IMP3, ING5, INKA1, INPP1, INSIG1, INSIG2, INSR, INTS1, INTS14, IPCEF1, IPO13, IPPK, IQCJ-SCHIP1, IQSEC1, IRF1, IRF2BP1, IRF2BP2, IRS2, ITFG2, ITGA5, ITGAV, ITGB1, ITGB5, ITSN2, IZUMO4, JADE1, JAG2, JAK2, JARID2, JMJD1C, JMJD8, JOSD1, JPH1, JUN, KANSL3, KAT6A, KAT6B, KATNIP, KAZALD1, KAZN, KBTBD2, KCMF1, KCNAB2, KCNE4, KCNIP2, KCNJ12, KCNJ5, KCNK3, KCNMA1, KCNN1, KCP, KCTD1, KCTD11, KCTD12, KCTD18, KCTD2, KDM1A, KDM2A, KDM3A, KDM4B, KDM4C, KDM5C, KDM6B, KDSR, KEAP1, KHDRBS1, KIAA1958, KIAA2013, KIF17, KIF21A, KIF23, KIF26A, KIF2A, KIF5B, KLC1, KLF10, KLF11, KLF13, KLF16, KLF4, KLF5, KLHL21, KLHL31, KLHL42, KLLN, KMT2A, KMT2D, KMT5B, KNSTRN, KPNA1, KPNA3, KPNA5, KRAS, KRCC1, KSR2, KXD1, L3HYPDH, LAG3, LAMP1, LARGE2, LARP1, LBHD1, LCORL, LDB1, LDHA, LDHD, LEO1, LETM1, LGMN, LHPP, LIAT1, LIF, LIMA1, LIMCH1, LIMD1, LIPT2, LLGL2, LMBR1, LMF1, LNPK, LONRF1, LOXL2, LPAR2, LPIN3, LRBA, LRCOL1, LRP12, LRP5, LRP6, LRRC14, LRRC37A, LRRC37A3, LRRC37B, LRRC47, LRRC56, LRRC58, LRRFIP1, LRRK1, LSM12, LSM14B, LTAP1, LTBP1, LTBP3, LTBR, LUC7L3, LURAP1L, LY6D, LYN, LYPD5, LYSET, LYSMD2, LYSMD3, LZTS2, MACROD1, MACROD2, MACROH2A2, MAD2L2, MADD, MAFB, MAFF, MAFG, MAFK, MAGEB17, MAGIX, MAGOHB, MALL, MALT1, MAML3, MAN1A2, MAN2C1, MANBA, MAP2K1, MAP3K1, MAP3K21, MAP3K4, MAP3K9, MAP4, MAP4K5, MAP6D1, MAPK12, MAPK13, MAPK15, MAPK6, MARCHF3, MARCHF6, MARCHF8, MATCAP1, MAX, MAZ, MB, MBD3, MBLAC1, MBOAT4, MBP, MCAT, MCIDAS, MCM4, MCOLN1, MCOLN3, MCRIP1, MCTP1, MCUB, MCUR1, MDH1, ME1, MEAK7, MED12L, MEF2D, MELTF, MEMO1, MEOX2, MESP1, MET, METAP1, METAP1D, METTL21A, METTL23, METTL25B, MEX3D, MFSD12, MFSD2A, MFSD8, MGAT5B, MIB2, MIDN, MIEF2, MIER1, MIF, MIGA1, MIMS1, MINDY2, MIPEP, MISP3, MKRN1, MKX, MLH3, MLST8, MMS19, MNMIP1, MNT, MNX1, MOB3A, MOB4, MOV10, MPC1, MPC2, MPHOSPH8, MPI, MRC2, MROH6, MRPL14, MRPL17, MRPL23, MRPL39, MRPL40, MRPL45, MRPL55, MRPS18A, MRPS23, MRPS26, MRRF, MSL1, MSL2, MST1R, MT1B, MTCH2, MTCL2, MTDH, MTERF3, MTFP1, MTFR1L, MTHFD1L, MTHFD2, MTHFS, MTLN, MTMR3, MTR, MTUS1, MUC1, MXI1, MXRA7, MYADM, MYBL1, MYCL, MYDGF, MYH10, MYL4, MYL6B, MYL9, MYO18A, MYO1B, MYO1D, MYO1E, MYT1L, MZF1, NAA35, NAALADL2, NADSYN1, NAGS, NAMPT, NANP, NARF, NAT10, NBAS, NBN, NBPF10, NCAN, NCBP3, NCF4, NCK1, NCKIPSD, NCOA2, NCOA5, NCOA7, NCOR2, NCR2, NDC1, NDRG1, NDUFAF3, NDUFAF6, NDUFC1, NDUFS7, NDUFV2, NEDD1, NEIL1, NEK6, NEK7, NELFB, NFATC1, NFE2L2, NFIA, NFIL3, NFIX, NFKB2, NIBAN2, NIPA2, NISCH, NKD1, NKIRAS1, NLE1, NMNAT1, NMU, NOC2L, NOCT, NOD1, NOG, NOL3, NOL4L, NOL7, NOP53, NPAS2, NPB, NPHP3, NPHP4, NPIPA1, NPM1, NPNT, NPRL2, NR3C1, NR4A1, NR4A2, NR4A3, NRARP, NREP, NRF1, NRTN, NSD2, NSD3, NSMAF, NSMCE4A, NT5C, NT5C2, NTNG2, NTSR1, NUAK1, NUDCD3, NUDT18, NUDT8, NUP58, NUTF2, NXN, NXPH3, OCEL1, OCSTAMP, ODAD1, ODF1, ODR4, OLA1, ONECUT3, OPA3, OPLAH, ORAI3, OSBPL10, OSCAR, OSMR, OSTM1, OTP, OXSM, OXSR1, P2RY2, P3H2, P3H3, P4HA1, P4HA2, P4HB, PABPC1, PACS1, PACSIN3, PADI1, PAFAH1B1, PAGR1, PAICS, PAIP1, PALD1, PAM, PANK1, PAQR5, PAQR7, PARD3B, PARD6B, PARK7, PARP12, PARP16, PARP8, PASK, PATJ, PATL1, PATZ1, PC, PCDH1, PCID2, PCMT1, PCNT, PCYT2, PDCD2L, PDCD6IP, PDE11A, PDE2A, PDE8A, PDF, PDGFB, PDIA3, PDIA6, PDIK1L, PDK1, PDK3, PDLIM1, PDPR, PDSS1, PDXK, PDXP, PEDS1-UBE2V1, PELO, PEMT, PEPD, PER2, PERP, PET117, PEX26, PFAS, PFKFB4, PFKL, PFKP, PFN1, PFN2, PFN3, PGAM1, PGD, PGK1, PGLS, PGM1, PGP, PGRMC2, PHAF1, PHC2, PHF10, PHF11, PHF13, PHF3, PHIP, PHLPP1, PHPT1, PHYKPL, PI4K2B, PIAS1, PIAS4, PICALM, PICK1, PIEZO1, PIGA, PIGH, PIGP, PIGW, PIK3AP1, PIK3C2A, PIK3R1, PIM1, PIM3, PINX1, PIP4K2B, PIP5KL1, PITPNB, PITPNC1, PITRM1, PIWIL4, PJVK, PKM, PKN1, PKP3, PLAGL1, PLBD2, PLD6, PLEC, PLEKHA1, PLEKHA2, PLIN2, PLK2, PLOD2, PLPP2, PLXNA3, PM20D2, PMP22, PMS1, PMS2, PNLIPRP2, PNOC, PNRC1, POFUT4, POGLUT3, POLG2, POLI, POLR2H, POLR2L, POLR3E, POLR3G, POLRMT, POM121, POM121C, POMK, POPDC1, POU2F1, PPAN, PPARGC1B, PPDPF, PPFIA1, PPFIA3, PPFIA4, PPIA, PPIC, PPID, PPM1H, PPM1L, PPP1CB, PPP1R13L, PPP1R14B, PPP1R21, PPP1R3B, PPP1R3E, PPP1R3G, PPP2R2C, PPP2R5B, PPP2R5E, PPP3CA, PPP4R2, PPP4R3A, PPP4R3B, PRDM11, PRDX2, PRDX4, PRELID2, PRELID3A, PRELID3B, PREP, PRICKLE3, PRKAA2, PRKAB2, PRKAG1, PRKAG2, PRKAR1B, PRKCA, PRKCE, PRKCZ, PRKD3, PRMT2IP, PRNP, PROB1, PROC, PRPSAP1, PRR36, PRR5-ARHGAP8, PRR7, PRSS12, PRSS38, PRSS53, PRTN3, PRXL2C, PSD, PSD4, PSMA1, PSMC4, PSMD6, PSME3, PSMG1, PSMG4, PSTPIP2, PTBP1, PTCH1, PTDSS2, PTGES3, PTGES3L, PTGFRN, PTGR3, PTK2, PTMA, PTP4A1, PTP4A2, PTPN18, PTPN2, PTPRB, PTPRE, PTPRF, PTPRG, PTPRJ, PTPRM, PTPRS, PTPRU, PTTG1IP, PTX3, PUM2, PUS7, PWWP2A, PXDC1, PXK, PYCR3, PYGL, QSOX1, QTGAL, R3HCC1L, RAB11FIP1, RAB11FIP2, RAB20, RAB21, RAB38, RAB3A, RAB6A, RABGGTA, RABL2B, RAC3, RAD23A, RAD23B, RAI1, RALA, RALBP1, RALGAPA2, RALGDS, RAP1GAP, RAP1GDS1, RAPGEF6, RARA, RASGRP1, RASGRP2, RASSF1, RAVER1, RB1CC1, RBAK-RBAKDN, RBBP6, RBFOX2, RBL1, RBM20, RBM33, RBM43, RBPJ, RBX1, RCBTB2, RCN1, RCOR1, RCOR2, RCOR3, RDH10, RDH11, RDH14, RECK, RECQL4, RELA, RELL2, RELT, RET, REV3L, REXO4, RGS10, RHBDD1, RHOB, RHPN1, RHPN2, RIF1, RILPL1, RIMKLA, RIMS2, RIN1, RIOK3, RLF, RMND1, RNASET2, RND3, RNF122, RNF126, RNF138, RNF145, RNF166, RNF181, RNF187, RNF19A, RNF2, RNF213, RNF217, RNF220, RNF223, RNF24, RNF38, RNF4, RNF6, RNF7, RNH1, RNPEP, RNPEPL1, ROMO1, ROR2, RPAP1, RPE, RPF2, RPL35, RPL36, RPL8, RPLP2, RPN1, RPP25, RPS21, RPS6, RPS6KA4, RPS6KL1, RPTOR, RRAGA, RRAGD, RRBP1, RREB1, RRP15, RSAD1, RSBN1, RSRC2, RTL8A, RTN4RL1, RTP5, RTTN, RUNDC3B, RUNX1, RUNX3, RUSF1, RUVBL2, S100A10, SACK1D, SAMD11, SAMTOR, SAP30, SARDH, SART1, SAV1, SBF2, SBNO1, SCAF11, SCAND1, SCAP, SCARB1, SCARF1, SCARF2, SCD, SCD5, SCN4B, SDC1, SEC23IP, SEC24A, SEC61A2, SEC61G, SECTM1, SEH1L, SEMA4B, SEMA4C, SEMA4F, SEMA4G, SENP6, SENP8, SEPHS2, SEPTIN10, SEPTIN7, SEPTIN9, SERBP1, SERGEF, SERINC5, SERPINB6, SERTAD1, SERTAD2, SETD1A, SETD6, SFXN1, SGF29, SGPP2, SGSM2, SGTB, SH2B2, SH2D4A, SH2D4B, SH3BGRL2, SH3GL1, SH3GL3, SHANK2, SHARPIN, SHFL, SIAH2, SIK2, SINHCAF, SIX4, SKIC8, SKIDA1, SLBP, SLC15A4, SLC16A1, SLC16A14, SLC16A3, SLC16A9, SLC17A9, SLC1A1, SLC22A31, SLC25A1, SLC25A10, SLC25A13, SLC25A15, SLC25A22, SLC25A23, SLC25A26, SLC25A28, SLC25A29, SLC25A36, SLC25A51, SLC26A11, SLC28A1, SLC28A3, SLC2A1, SLC2A13, SLC2A3, SLC30A1, SLC31A1, SLC33A2, SLC35A5, SLC35B2, SLC35E1, SLC35E3, SLC35F5, SLC37A2, SLC38A2, SLC39A14, SLC39A3, SLC39A4, SLC39A6, SLC41A1, SLC45A1, SLC45A3, SLC4A7, SLC6A19, SLC6A3, SLC6A6, SLC6A8, SLC6A9, SLC75A1, SLC7A5, SLC8A3, SLC9A5, SLCO1B3, SLCO4A1, SMAD1, SMAD3, SMAD7, SMAD9, SMAGP, SMAP1, SMAP2, SMARCC1, SMARCD2, SMCR8, SMG5, SMG8, SMG9, SMIM1, SMPD4, SMPDL3A, SMS, SMTNL2, SMYD2, SMYD3, SNAPC3, SNAPIN, SNRPE, SNTB1, SNX10, SNX14, SNX2, SNX25, SNX3, SNX31, SNX32, SNX33, SOCS1, SOCS3, SORBS3, SOS1, SOWAHD, SOX1, SOX12, SP3, SPAG1, SPAG4, SPAST, SPATC1L, SPATS2, SPCS1, SPECC1, SPG21, SPG7, SPHK1, SPHK2, SPINT2, SPIRE1, SPIRE2, SPMIP1, SPOPL, SPP2, SPPL2A, SPRED1, SPRY1, SPRYD7, SPSB2, SPTBN1, SPTLC2, SPTY2D1, SRCAP, SRD5A3, SREBF1, SREK1, SRI, SRPRB, SRRM1, SRSF3, SRSF4, SRSF6, SSBP2, SSBP4, SSH1, SSR3, SSX2IP, ST3GAL1, ST3GAL2, ST8SIA6, STAMBPL1, STAT1, STAU2, STBD1, STC2, STK25, STK32C, STKLD1, STPG4, STRADB, STX11, STX16, STXBP3, SUCLG2, SUGT1, SULF1, SUN1, SURF6, SVIL, SYCP2L, SYDE1, SYDE2, SYNCRIP, SYT17, SYT5, SYT7, TAC4, TACC2, TACC3, TADA1, TAF15, TANC2, TATDN2, TBC1D12, TBC1D13, TBC1D22A, TBC1D24, TBC1D4, TBCD, TBCEL, TBK1, TBL2, TBX1, TBX3, TBXAS1, TCF25, TCF3, TCF7L1, TCFL5, TCP11L2, TDRD6, TEC, TENM2, TENT4A, TENT5A, TERT, TES, TET2, TEX44, TFAP2A, TFAP2C, TFAP2E, TFAP4, TFCP2L1, TFG, TFRC, TGFBR3L, TGIF1, THAP8, THOC1, THOC7, THRB, THUMPD3, TICAM1, TICRR, TIGAR, TIGD5, TIMCC, TIMM22, TJP1, TLCD3A, TLE1, TLK1, TM2D3, TM9SF2, TMA16, TMC8, TMCC1, TMCO1, TMED3, TMED7-TICAM2, TMEFF1, TMEM141, TMEM144, TMEM145, TMEM165, TMEM170A, TMEM179B, TMEM18, TMEM181, TMEM184A, TMEM200B, TMEM214, TMEM242, TMEM248, TMEM250, TMEM263, TMEM39A, TMEM41A, TMEM45A, TMEM50B, TMEM64, TMEM65, TMEM9, TMEM92, TMOD3, TMSB10, TMTC2, TNFAIP3, TNFRSF10D, TNIP1, TNNT1, TNS2, TOB1, TOB2, TOMM20, TOMM40, TONSL, TP53I3, TP53INP2, TPBGL, TPD52, TPGS1, TPGS2, TPI1, TRA2B, TRAF3, TRAM1, TRAM2, TRAP1, TRAPPC10, TRAPPC5, TRERF1, TRIB1, TRIB3, TRIL, TRIM33, TRIM36, TRIM37, TRIM47, TRIM55, TRIM56, TRIM65, TRIM7, TRIM8, TRIO, TRIOBP, TRIP6, TRIT1, TRMT2A, TRMU, TRPM2, TRPT1, TSC22D3, TSKU, TSPAN15, TSPAN16, TSPAN2, TSR1, TSTD2, TTLL12, TUBA1B, TUBB3, TUBB4A, TUBB4B, TUBB6, TUBGCP2, TULP3, TXLNA, TXNDC11, TXNDC15, TXNL4A, TYMP, TYSND1, U2AF1, UAP1, UBA5, UBASH3A, UBE2D2, UBE2J1, UBE2N, UBE2Q1, UBE2R2, UBE2V1, UBE2V2, UBE3A, UBE3C, UBN1, UBQLN1, UBR5, UFL1, UFSP2, UGT8, UHRF1, UHRF2, UIMC1, ULK3, UNC119B, UNC13A, UNC13B, UNC93B1, UQCC4, USE1, USO1, USP22, USP25, USP28, USP3, USP31, USP32, USP34, USP36, USP43, USP48, UTP18, UVSSA, VAPA, VAPB, VCF2, VDAC1, VDAC2, VEGFA, VEGFB, VGF, VGLL4, VMA22, VPS13C, VPS13D, VPS28, VPS36, VPS37C, VPS53, VWA1, VWA5B2, WASF2, WASHC2C, WASHC4, WBP4, WDFY3, WDR18, WDR26, WDR36, WDR45B, WDR54, WDR82, WDR89, WDR90, WDR93, WEE1, WFDC3, WIPF3, WNT10A, WRNIP1, WSB1, WTAP, XPNPEP1, XPNPEP3, XPO6, XPOT, XRRA1, XXYLT1, XYLB, XYLT1, YBEY, YDJC, YEATS2, YES1, YIPF2, YPEL2, YTHDF2, YWHAG, YWHAH, YWHAZ, YY1, YY1AP1, ZBED8L, ZBTB1, ZBTB10, ZBTB18, ZBTB2, ZBTB21, ZBTB24, ZBTB35, ZBTB44, ZBTB45, ZBTB7A, ZBTB7C, ZC3H10, ZC3H15, ZC3H6, ZC3HAV1L, ZCCHC3, ZCWPW2, ZDHHC1, ZDHHC14, ZDHHC5, ZDHHC6, ZFAND2A, ZFAND3, ZFAT, ZFHX3, ZFP36, ZFP36L1, ZFP62, ZFP64, ZFPM1, ZFTRAF1, ZFYVE28, ZFYVE9, ZIC2, ZKSCAN2, ZMPSTE24, ZMYM2, ZNF114, ZNF12, ZNF160, ZNF18, ZNF19, ZNF215, ZNF23, ZNF25, ZNF263, ZNF276, ZNF280B, ZNF280D, ZNF292, ZNF318, ZNF335, ZNF337, ZNF37A, ZNF395, ZNF398, ZNF410, ZNF414, ZNF425, ZNF441, ZNF469, ZNF48, ZNF487, ZNF500, ZNF544, ZNF555, ZNF558, ZNF562, ZNF580, ZNF589, ZNF596, ZNF598, ZNF623, ZNF638, ZNF652, ZNF653, ZNF692, ZNF696, ZNF7, ZNF706, ZNF740, ZNF770, ZNF771, ZNF777, ZNF778, ZNF789, ZNF821, ZNF862, ZNHIT1, ZNRD2, ZSCAN22, ZSWIM7, ZZZ3

Column: 12967_2025_7291_MOESM1_ESM.xlsx-Supplementary_Data_2-Unnamed_14; 12967_2025_7291_MOESM1_ESM.xlsx-Supplementary_Data_2-Unnamed_15
Genes (281): AANAT, ADM, AHNAK, AJUBA, AK4, AKAP12, ALDOA, AMOTL2, ANGPTL4, ANKRD2, ANKRD33B, ANKRD37, ANXA2, APBB2, ARHGAP39, ARHGEF17, ARID3A, ARK2C, ARLN, ASB2, ATG10, AXL, AZIN1, BANK1, BCKDK, BDH1, BHLHE40, BNIP3L, C11orf91, C8orf58, CASC3, CBLN1, CBX7, CCND1, CCSER1, CES3, CHRNA9, CLK3, CPSF3, CSRNP1, CTBP2, CTDSP1, CTIF, CUX1, CWH43, CXCR4, CYP24A1, DDIT4, DENND1A, DENND4B, DHX32, DIP2C, DNAJB12, DNAJC11, DTD1, DYNC2I2, EDN2, EGLN1, EGLN3, ELF3, ENO2, EPHA2, ERCC2, ERO1A, ESCO1, ESRP2, EXD3, FAM162A, FAM168B, FAM216A, FBXO42, FEM1C, FHAD1, FIGN, FN1, FOSL2, FSCN1, GADD45B, GAPDH, GBE1, GCOM1, GDF15, GJA3, GPI, GPR37L1, GSDMC, GSE1, GTF2IRD2B, H1-0, H2AX, HDAC4, HILPDA, HK2, HMGA1, HMGA2, HOOK2, HPCAL1, IFT70A, IGFBP3, IL1RAP, IMMP2L, INSIG1, IRF2BP2, ISL1, ITGB5, JUNB, KAT6B, KATNIP, KCMF1, KCNMA1, KCTD11, KDM3A, KDM4B, KDM6B, KIAA2013, KLF10, KRABD4, LAMA5, LATS2, LDHA, LIF, LOXL2, MAFF, MALL, MAP3K9, MAPKAPK3, MC1R, MEGF6, MEMO1, MIMS1, MMADHC, MOB3A, MROH5, MRPL14, MRPL33, MRPL45, MRPS18A, MTFP1, MTHFD1L, MXI1, MYEOV, MYL12B, MYL4, MYO1C, MYOM2, NAALADL2, NBPF6, NCOR2, NDRG1, NEK6, NEK7, NFIX, NFKB2, NIBAN2, NMNAT1, NMT2, NOL3, NR2F2, NR3C1, NR4A1, NT5E, NTSR1, NUDT18, ODF1, ONECUT3, OXSM, P4HA1, P4HB, PADI1, PAG1, PDE9A, PDK1, PFKFB4, PFKL, PFKP, PGAM1, PGK1, PGM1, PIGS, PIK3R1, PKM, PKP3, PKP4, PLB1, PLEC, PLS3, PLXNB2, POFUT4, POU2F1, PPFIA4, PPP1R14B, PRICKLE3, PRKAG2, PROC, PRR7, PSMA1, PTCH1, PTPN1, PTPN14, QSOX1, RBPJ, RCOR2, REEP3, RIC1, RNF19A, ROR2, SCAP, SCARB1, SCD, SEC61G, SEMA4B, SEMA4F, SEPHS2, SERTAD2, SGSM2, SHANK2, SHH, SIAH2, SLC16A3, SLC23A2, SLC25A15, SLC25A17, SLC25A26, SLC28A1, SLC2A1, SLC2A3, SLC35E1, SLC45A1, SLC8A3, SMARCAD1, SNAPC3, SNX33, SOS1, SOX12, SREBF1, SRSF2, STAT6, STC2, STRADB, SYDE2, TBC1D22A, TEAD1, TEAD4, TECTA, TEX44, TFRC, TGFA, TGFBI, TM2D3, TMEM18, TMEM242, TMEM248, TMEM263, TNFRSF10D, TNIP1, TPD52, TPI1, TRAM1, TRAM2, TRIM55, TRMU, TSEN2, UACA, UBR4, UTRN, VGLL4, WASF2, WDR45B, WFDC3, WNT16, WWC1, ZBTB1, ZBTB10, ZDHHC6, ZFYVE28, ZMAT4, ZNF292, ZNF367, ZNF395, ZNF469, ZNF653

Column: 12967_2025_7291_MOESM1_ESM.xlsx-Supplementary_Data_3-Supplementary_Data_3_Up-regulated_genes_in_hypoxic_HCT116_compared_to_normoxic_ones
Genes (918): AATF, ABCA3, ABCD1, ABHD14B, ABLIM2, ABTB2, ABTB3, ACLY, ACR, ACSS2, ACTA2, ACTN1, ACTN4, ADAMTS16, ADAP1, ADM, ADRA2C, AFAP1L1, AGAP1, AHDC1, AHNAK, AK4, AKAP12, AKAP13, ALDH3A1, ALDH3B1, ALDOA, ALDOC, ALKBH5, ALOX12B, ALOXE3, AMOT, AMOTL1, ANGPTL4, ANK1, ANK3, ANKRD17, ANKRD37, ANKZF1, ANO7, AP2A1, AP2B1, AP3B1, APBB1, APBB2, APOD, APOLD1, ARFGEF3, ARHGAP23, ARHGAP31, ARHGAP35, ARHGEF18, ARHGEF37, ARID3A, ARID5A, ARK2C, ARL4C, ARLN, ARMC5, ASAP1, ASAP2, ASPRV1, ATF6B, ATP1A1, ATP2B4, AVPI1, BACH2, BAZ2A, BBC3, BCAR3, BCKDHA, BCKDK, BCL11A, BCL11B, BCL3, BCL6, BCL9L, BCORL1, BEGAIN, BHLHE40, BHLHE41, BMF, BNIP3, BNIP3L, BORCS6, BSPRY, BTBD2, BTBD9, BTG1, C11orf68, C19orf38, C1orf116, C2orf72, C2orf81, C6orf132, C8orf58, CA12, CA9, CABIN1, CALB1, CAMK1D, CAMK2N2, CAPN1, CASZ1, CAV1, CAVIN1, CAVIN3, CBL, CBLB, CBX4, CBX5, CCDC102A, CCDC149, CCDC80, CCDC92, CCNG2, CD68, CDA, CDC42EP2, CDC42EP5, CDCP1, CDH1, CDH22, CDH3, CDK19, CDK5R2, CDKL5, CDKN1A, CDKN1C, CDKN2B, CEBPB, CELSR1, CEMIP, CFAP251, CHD4, CHRM4, CITED2, CKAP5, CLIC3, CLIP2, CLK3, CLSTN1, CLTC, CMIP, CNN1, CNOT1, COL12A1, COL13A1, COPA, COPG1, CORO1A, CPEB2, CPNE2, CRACDL, CREB3L2, CREBBP, CRIM1, CRLF1, CSPG4, CSPG5, CSRNP1, CTDP1, CTDSP2, CTF1, CTNNA1, CTNND1, CTTNBP2NL, CTXN1, CXCR4, CYB5R3, CYFIP2, CYGB, CYS1, DACT1, DBP, DCTN1, DDAH1, DDB1, DDIT4, DEAF1, DENND1A, DEPP1, DEPTOR, DHCR7, DHRS2, DHRSX, DIO3, DIP2B, DISC1, DLGAP4, DMBT1, DMTN, DNAH5, DNAJB2, DNMBP, DOCK7, DOCK9, DOP1B, DPP3, DPYSL2, DPYSL3, DPYSL4, DRAXIN, DSP, DUSP1, DUSP16, DUSP4, DUSP5, DUSP8, DUSP9, DYNC1H1, DYSF, EBF3, EDARADD, EEF1A2, EEF2, EFHD2, EFNA3, EFNA5, EGFR, EGLN1, EGLN3, EGR1, EGR2, EGR3, EHBP1L1, EHD1, EHD2, EIF3A, EIF3B, ELF3, ELFN1, ELK3, ELL, EMP1, ENO1, ENO2, EPAS1, EPB41L1, EPHA2, EPHB3, EPN1, EPOP, EPS8L1, ERC1, ERO1A, ERRFI1, ESPN, ETS1, EVI5L, EZR, FA2H, FAM110C, FAM117A, FAM117B, FAM131C, FASN, FAT1, FAT4, FBLN1, FBXL19, FBXO2, FBXO32, FBXW4, FEZF1, FHIP1A, FKBP8, FLII, FLNA, FLNB, FLNC, FLOT2, FN1, FNDC10, FNDC11, FOS, FOSB, FOSL1, FOSL2, FOXD1, FOXL1, FOXN3, FOXO3, FOXP1, FRAT1, FRAT2, FSCN1, FSCN2, FUT3, FXYD7, FYN, G6PD, GAB1, GADD45B, GALNT18, GANAB, GAPDH, GARRE1, GAS7, GATAD2B, GBE1, GBF1, GDF15, GEM, GJA3, GJB3, GJB4, GJB5, GJC2, GLG1, GLIS2, GLIS3, GNA11, GNA15, GNAI2, GNAS, GNB1, GPANK1, GPI, GPR146, GPR37L1, GPRC5A, GPRC5C, GRB7, GRHL3, GRID1, GRK2, GRK5, GRN, GSN, GTPBP1, GYS1, H1-0, H6PD, HCN2, HDAC5, HDGFL2, HDHD5, HDLBP, HECA, HECTD1, HELZ, HELZ2, HERC1, HERC3, HES1, HIPK2, HIVEP2, HK1, HK2, HNF1B, HNF4A, HNRNPD, HNRNPM, HNRNPU, HNRNPUL2, HOXA13, HOXB9, HPCAL1, HR, HSPG2, HUWE1, IDH2, IER3, IGF1R, IGF2R, IGFBP2, IGFBP3, IGFBP6, IL10RA, IL11, IL1RAP, IL21R, ILDR2, INAVA, INHBB, INPP5D, INSIG1, INSIG2, INSR, INTS1, IRF2BP1, IRF2BP2, IRF2BPL, IRF6, IRS1, IRS2, IRX3, ISG20, ITGA2, ITGA5, ITGA9, ITGB4, ITM2C, ITPR2, JARID2, JUN, JUNB, JUND, JUP, KAT6B, KBTBD11, KCNJ12, KCNK3, KCNQ1, KCTD11, KDM2A, KDM3A, KDM3B, KDM4B, KDM4C, KDM5B, KDM6B, KIAA0040, KIAA1217, KIAA1549L, KIAA2013, KIF13B, KIF1A, KIF26B, KIF3C, KIFAP3, KLC3, KLF13, KLF14, KLF2, KLF4, KLF5, KLF9, KLHL30, KLHL35, KREMEN1, KRT13, KRT15, KRT18, KRT19, KRT8, KRT80, KRT81, L1CAM, LAMA3, LAMB1, LAMB3, LAMC1, LAMC2, LANCL3, LARGE1, LASP1, LCOR, LCP1, LDHA, LDHD, LDLR, LENG9, LIMCH1, LIMS2, LIPG, LMNA, LONP1, LOXL2, LOXL4, LPAR5, LRBA, LRP10, LRRC26, LRRC4B, LRRFIP1, LSS, LTBP1, LTBP2, MACF1, MAFA, MAFF, MAFK, MAGED1, MAGEE1, MAGI1, MAML2, MAML3, MAOB, MAP1B, MAP1S, MAP2K1, MAP3K15, MAP4, MAPK7, MAPT, MARCKS, MAST4, MCM2, MED15, MED16, MEF2D, METRNL, MGAT5B, MGLL, MICAL2, MIDEAS, MIDN, MISP, MKNK2, MKRN1, MN1, MNT, MNX1, MOB3A, MORC2, MPI, MRC2, MSN, MTNR1A, MUC13, MVD, MVK, MVP, MXD1, MXD4, MXI1, MYADM, MYH10, MYH11, MYH14, MYH16, MYH9, MYO10, MYO1D, MYO1E, MYO5B, MYOM3, NAB2, NAT16, NATD1, NCAPD2, NCKIPSD, NCOR2, NDNF, NDRG1, NEBL, NEDD4L, NEURL1, NFATC1, NFATC2, NFIX, NFKB2, NIBAN1, NIBAN2, NKX2-1, NLRP5, NOL3, NOP53, NOTCH2, NOTCH3, NOVA2, NPC1, NPEPPS, NPTXR, NPW, NR1D1, NR2F1, NR3C2, NR4A1, NR4A2, NR4A3, NRP1, NUAK1, NUMA1, NYAP1, OGDH, OLFML2A, OPRL1, ORAI3, OSBP, OSBPL10, OSGIN1, OSMR, OVOL1, OXSR1, P3H2, P4HA1, P4HA2, P4HB, PABPC1, PABPC3, PACS1, PACSIN2, PADI2, PAG1, PAK4, PALM, PANX2, PAPSS2, PATZ1, PC, PCDH1, PCDHGB2, PCSK9, PDCD4, PDE11A, PDGFA, PDGFB, PDK1, PDK3, PDLIM1, PELI2, PER1, PFKFB4, PFKL, PFKP, PGAM1, PGK1, PGM1, PHLDA2, PHLPP1, PIM1, PINK1, PITPNC1, PKM, PKN1, PKP3, PLAUR, PLEKHA2, PLEKHG1, PLOD1, PLOD2, PLS3, PLXNA2, PMEPA1, PNMA2, PNRC1, POFUT4, POLR2A, PPL, PPME1, PPP1R13L, PPP1R18, PPP1R26, PPP1R3B, PPP1R3F, PPP1R3G, PPP2R1A, PPP2R5B, PRAG1, PRDM1, PREX1, PRKAR1B, PRKCA, PRKCE, PRKCH, PRKCQ, PRKCSH, PRKDC, PRKN, PROSER2, PRPF6, PRPF8, PRRC2A, PRSS12, PRSS8, PRTN3, PRX, PTCH1, PTGER1, PTGS2, PTH1R, PTMS, PTP4A3, PTPN14, PTPRH, PTPRR, PTPRU, PXDN, PXN, QSOX1, RAB11FIP1, RAB11FIP5, RAB20, RAB3A, RAB40C, RAB43, RAC2, RASA4, RASGEF1C, RASGRF1, RASSF2, RAVER1, RCOR1, RCOR2, RELA, RFTN1, RFX1, RHCE, RHOB, RHPN2, RIMKLA, RIN1, RIPK4, RNF122, RNF208, RNF223, RNF24, RNMT, RRAGD, RRBP1, RREB1, RSBN1, RSPH3, RTL5, RTL8C, RUNDC3B, RUNX1, RUNX2, RXRA, SACK1E, SAFB, SAMD1, SAMD4B, SARDH, SATB1, SAV1, SCAF1, SCAPER, SCD, SCNN1A, SDC4, SDCBP, SEC14L1, SELPLG, SEMA4B, SEMA7A, SERINC5, SERPINA1, SERPINE1, SERPINF2, SERTAD2, SEZ6L2, SF3A1, SFN, SH3KBP1, SH3PXD2A, SHANK2, SHB, SHROOM3, SIAH2, SIPA1L3, SIX5, SLC16A3, SLC16A6, SLC25A1, SLC25A23, SLC25A6, SLC2A1, SLC2A3, SLC35E1, SLC45A1, SLC7A8, SMAD7, SMAD9, SMAP2, SMARCA2, SMARCA4, SMARCC1, SNAI3, SND1, SNRNP200, SNTA1, SNTB1, SNX15, SNX33, SORL1, SOWAHB, SOWAHC, SOWAHD, SOX12, SOX8, SOX9, SP8, SPNS3, SPRED2, SPRR2D, SPRY1, SPTAN1, SREBF2, STAT3, STAT5A, STC2, STK10, STXBP1, SUFU, SUPT6H, SUSD2, SYNE1, SYNE3, SYNGR3, SYNPO, SYNPO2, SYT12, SYT17, TANC2, TBC1D22A, TBC1D4, TBC1D9B, TBL1X, TCAF1, TCAF2, TCF7L1, TCF7L2, TFAP2C, TGFB1, TGFB1I1, TGFBI, TGM2, THAP8, THRB, THSD4, TIAM2, TINCR, TJP3, TKT, TLE1, TLE3, TLN1, TLN2, TLNRD1, TMC8, TMCC1, TMEM102, TMEM132B, TMEM158, TMEM238, TMEM45A, TMEM61, TNFRSF6B, TNIK, TNIP1, TNKS, TNNT1, TNRC18, TOM1L2, TOP2B, TOR4A, TP53, TP53INP2, TPI1, TRIM28, TRIM8, TRIM9, TRRAP, TSC22D3, TSC22D4, TSLIG3B, TTC9, TWF2, UBA1, UBALD2, UBAP2L, UBC, UBE2H, UBE2O, UBE2R2, UBR4, UBXN6, UCN2, UNC5B, UPK1A, UPRT, USP11, USP9X, VARS1, VASN, VAT1, VCAN, VCL, VEGFA, VGF, VGLL4, VPS51, VWF, WASF2, WBP2, WDR54, WDTC1, WNT3A, WNT6, WNT7A, WNT7B, WNT9A, WWC1, WWTR1, XYLT1, YEATS2, ZBTB10, ZBTB12, ZBTB7A, ZBTB7C, ZC3H13, ZC3H6, ZFAND3, ZFP36, ZFP36L1, ZFPM1, ZFYVE1, ZMIZ1, ZNF160, ZNF185, ZNF217, ZNF358, ZNF385A, ZNF395, ZNF414, ZNF503, ZNF516, ZNF574, ZNF609, ZNF646, ZNF772, ZNF837, ZSWIM4, ZSWIM5
